Paper: PMC9972178
Gene lists read by software from the paper's tables and supplementary files (Rummagene). Names were converted to human gene symbols, whatever the organism studied; row order is not kept.

Column: CAM4-12-4993-s002.xlsx-S1-Unnamed_2
Caption: study: TCGA‐ESCA, GSE69925, GSE45670, GSE37200, GSE37203, GSE67269, GSE20347, GSE44021, GSE39491, GSE23400, and GSE13083 (Table **S1**)  Tables S1‐S10  Click here for additional data file
Genes (35): TSKS, A4GNT, AAAS, ATRX, AASDHPPT, RNF11, ID1, NCBP1, AANAT, PRR35, AAGAB, ARHGEF10L, ABAT, AASS, LMTK1, AACS, RNF10, AADAC, REM1, AAK1, FGFR1OP2, A2M, METTL26, RTN4RL2, AAMP, PMM2, AAR2, HIF3A, AAMDC, A1CF, A4GALT, RNF13, AATF, RNF17, ASS1

Column: CAM4-12-4993-s002.xlsx-S9-Table_S9_Protein-protein_interaction_analysis
Caption: study: TCGA‐ESCA, GSE69925, GSE45670, GSE37200, GSE37203, GSE67269, GSE20347, GSE44021, GSE39491, GSE23400, and GSE13083 (Table **S1**)  Tables S1‐S10  Click here for additional data file
Genes (10): MRC1, MS4A6A, IL6, MMP12, MNDA, EGFR, STAT3, FOXP3, JAK2, CTLA4

Column: CAM4-12-4993-s002.xlsx-S9-Unnamed_1
Caption: study: TCGA‐ESCA, GSE69925, GSE45670, GSE37200, GSE37203, GSE67269, GSE20347, GSE44021, GSE39491, GSE23400, and GSE13083 (Table **S1**)  Tables S1‐S10  Click here for additional data file
Genes (12): PRSS23, MRC1, IL6, IL2, STAT3, FOXP3, PLEK, MNDA, STAB1, EGFR, JAK2, CTLA4
